Paper: PMC3865475
Source: Rummagene, which extracts columns of genes from supplementary tables. Genes are given as human symbols even where the study used another organism, and not in the table's order.

Column: JEM_20130875.nxml--Transcription_regulator
Caption: C/EBP transcription factor family as important in sensitive tumors, including C/EBPα, C/EBPδ, and C/EBPε (**Table 2**)  C/EBP transcription factors are activated in sensitive human tumorsCEBPATP53NF-κB (complex)SP1Nfat (family)CDKN2ASMARCB1PGRRELAHNF4ACEBPECEBPDTCF3RB1TP63HMGB1IFI16EGR1NFKBIBSMAD3PDX1SMARCE1RbETS1NFATC1ETV4JUNDAp1HdacMYBL2MYCNE2fMYOD1MYCKLF2FOXO1MEOX2FOXM1TBX2
Genes (33): SMARCB1 PGR HMGB1 HNF4A CDKN2A FOXO1 MYBL2 TBX2 RELA ETS1 PDX1 NFKBIB SMARCE1 CEBPD EGR1 FOXM1 NFATC1 RB1 CEBPE MYOD1 MEOX2 MYCN KLF2 TCF3 ETV4 MYC SP1 TP53 CEBPA SMAD3 IFI16 JUND TP63
